Paper: PMC3097535
Source: Rummagene, which extracts columns of genes from supplementary tables. Genes are given as human symbols even where the study used another organism, and not in the table's order.

Column: v1.xml-Table_1-Symbol
Genes (64): ABLIM1 ACTB ARF6 B3GNT6 BAG1 CACNA1A CACNB2 CADM1 CALCA CAMK2A CCL27 CCR9 CCT5 COL6A1 CORO1B CTNND2 DUSP5 DUSP6 ELF3 ENPP2 EPHB2 FGFR2 GABRA4 GORASP2 GRIK4 IL1R1 ITPR1 MAPK1 MAPK6 MGP MICALL1 MPDZ MREG MTMR2 NCAM1 NEK11 NF2 NRAS PDE4B PECAM1 PPP6C PROKR2 RAMP2 RBL2 RFX4 RNASE3 RNASET2 ROBO3 RPL31 RRAD RTN4R SH3TC2 SLC23A2 SOCS5 SPHK1 SPTLC1 TMEM123 TOMM20 TRAF3IP2 TTN TTPA WASF1 XRN2 YAP1

Column: v1.xml-Table_2-Symbol
Genes (71): ACY1 ADAR ADD1 AK2 AKT2 ANKH AQP1 CALCR CAMK1 CCL25 CD46 CDK10 CDKL3 CEP70 CETN1 CHEK2 CHN2 CHRNA3 CLU CTNS CXCL2 CYP1A2 DCX DKC1 DRD5 DYRK3 EPOR EXOC4 EZR FABP7 FOXO3 GFRA1 GHRL GLIS3 GRM5 HLA-DRA HSPA6 ITGB5 ITGB8 KMT2A L3MBTL1 LDB3 LGALS8 MAT2A MBP NEFL NEIL1 NES NR0B1 OPRM1 PAX9 PPARD PPP1R1C PRIM2 PRKCA RIMS1 RNF139 SBF1 SELENOP SERPINC1 SERPINE1 SGK2 SH3BP2 SLC16A2 SLC22A16 SRC TRAP1 UNC93B1 VDR ZEB1 ZNF81
